Paper: PMC5940770 (part 18 of 49)
Gene lists read by software from the paper's tables and supplementary files (Rummagene). Names were converted to human gene symbols, whatever the organism studied; row order is not kept.

Column: 41598_2018_25357_MOESM4_ESM.xlsx-Pathway_database-Unnamed_65
Caption: we queried the induced DE genes in the MSigDB database32. Nine of the top 1**5**  Supplementary table 5
Genes (557): EIF4B TUBGCP4 SMC1A AQP2 EIF1B NUP93 SDCCAG8 SERTAD3 MIB2 ATP1A4 TLR6 KLRK1 TARBP2 STS NCK1 SPRR1A PEX6 GCLC CACNA2D1 NOD1 TRAF3 NFKB2 CD74 KRT7 MIER1 EHF SMARCA5 B3GNT5 TAB1 CXCL5 CEACAM6 ATP2A2 BLK IL17RD SLC27A4 CD160 PLA2G4E SNRPB EIF2AK3 EREG EPB42 GLP2R CD7 NDUFA5 POLD3 DOP1A SOS1 EPB41L1 CDC42EP2 EGLN1 MOGS RPS19 PARN TIMM10 IL5 PMS2 KATNA1 APOA1 TGIF1 DNAJC1 HGF DCTN1 EDNRA NPM1 FGD5 ATG4C OGT CLRN1 EPGN HTATIP2 PRKCI PSMD14 LMAN1 PPP1R3D PGLYRP4 CCR9 CDT1 GRIA2 PIGY COX7A1 PPP2R5B FAS MAPK12 CHRNA7 RERE SLC25A11 PLCE1 PLCG2 NUDT21 PPME1 CCR5 CCNT2 PAK2 PLCD1 LATS1 DUSP6 ERCC1 RAC1 FOXN1 POLR2I MXI1 RAP1B CLDN4 DSPP CITED2 OR12D2 RFC5 BMI1 ATP5IF1 PSMA2 NPPA WASF2 ELANE RPS6KA5 GNA13 MYH8 TBL1X H2BC13 GADD45A H2BC26 PIK3R1 PRKCB TUBGCP6 CACNB1 JUNB RBP2 SP140 PIAS2 IRAK3 RTP1 ELF1 IL13RA2 PTPRE RELA LMNB1 CASK GJC1 INHBA RPS27A CAMK2A LIG1 HTR1F PLPP1 PPP2R5E CSRP1 CTNNA3 NR0B1 TOP2B NDUFB4 ST8SIA3 RNF217 GPCPD1 SNW1 THY1 MMP17 PAOX CCL28 LECT2 LEFTY2 H3C14 CHD4 TGFBR3 NPLOC4 SRSF6 PPP5C RPS2 SLC35B2 RFC1 KCNH3 GCNT2 MITF RPN2 NUCB2 BCL10 TRIB1 NEK6 FBP2 PTEN FXYD2 PRKG1 GABRR1 PKD2 LAMC2 POU4F1 DLG1 SKP1 RPS6KA1 GRB7 VPS35 LSM6 PNKP AGFG1 COPE ITSN1 COX15 PRKCA MGAT4A KCNC2 BFAR ERBB3 DEK ESR2 SLC44A1 BRAF TSPO TBP TGFB1 PRKAB2 SCIN CHST4 RAD17 PI4K2A GNG10 PEX16 ELP1 ROCK1 DUSP3 BUD31 HPCA RPL13 MGP GNPDA1 FANCG FBXO5 ENDOU TBKBP1 TGFA COPA RPS4X DLG3 PIK3CG AIFM3 SIRPG RPL34 HTR7 FASTKD4 PRPF4 SNRPD1 CDC40 KIF2A BNIP2 PDE3B SSTR2 EPN2 ARSL CD276 CDC37 PSMD1 RTN4RL1 CCP110 GGA1 ISL1 NRG2 MAPK3 RPL23A UGT2B7 MYH7 CD5L EGFR MT3 CA5B PTGS2 PPP3CB CDK10 CITED1 UBE2L6 SEMA6D PRLR COL13A1 HDAC2 SLC9A6 RPL11 BAX H4C15 BUB3 SOCS1 PSMF1 RPL26 ADRA1A DDX25 CTF1 PSMD4 CD3D PTPA KLF6 MAPK8 FGB ILF3 TP53 RAET1E CXCL1 GAR1 ATP1A3 RPS21 FMO1 RHOA ITLN1 CAMKK2 UGDH MALL PRPF6 NMUR2 MAP4K5 RAMP3 XAF1 UBE2E1 SCN5A NLGN1 AFTPH OR1L3 RANBP1 TYMP FGF18 PCK1 GHRL CIRSR UBR5 SMARCD1 INTS7 GNA15 CDKN2C KCNH2 IGF2BP2 MRPL52 HLA-DRB5 GRM1 POLR2B AKAP7 TRAT1 NHP2 CHRNB4 NME7 PHB2 COL1A2 COL25A1 DERL1 ECPAS ATR MT-ND2 LUM CDK5R1 CXCR1 KRIT1 CASP10 CPT1A SPRED2 PAFAH1B1 CDKN2D PLA2G3 MYL6B CSF3 UCP3 NOP14 EIF2B2 FUT5 EIF4H CASQ2 KLF5 IFNL1 TCF7L1 DEDD SMAD2 FXR1 HDAC8 UGT2B10 RAB5A CFH IL2 PPP2R1B COX7A2L APH1B CSNK2B SRSF2 TNFRSF1A DDAH2 ME3 FRK MED7 CEP57 IFNA6 PLA2G5 KLF4 IL10 SLC25A15 CHRM1 NTN1 ORC6 CXCL12 DAPK1 HLA-DQA1 SPTBN4 NBN STK11 RAP1A HSP90AA1 GNB3 CDK2AP1 PLCB1 GHSR IFNA5 DDIT3 SYCP2 PSME1 MMP2 CXCL9 MMP7 GLIS2 H3C15 FOXO3 KCNB2 BOK SMARCD3 PSMD3 FGD1 NFATC2 EMD MSRA TRAF6 PARD6A HEXB PDK4 SEC22B EMG1 CARD14 RGS1 KCNJ6 CREB5 PRKAA2 SNX17 SERP1 KIR2DS4 SLC17A5 INHBB SMG7 POLE3 MMP20 KCNJ5 ANG HTR6 FEV PRKD3 PSMC3 SCG3 PSMC5 ERGIC2 HNRNPUL1 DYRK2 GALNT10 KRT19 DDX21 CSNK1G2 MAPK14 AQP4 CASP3 KCNJ4 APOF H4C12 ATF6B KPTN CCR2 RB1 SLC18A1 NHERF4 PML CHEK2 NDUFV1 LDLR NFKBIA LLGL2 BCL2L2 WNK4 PPP2R3B PIK3CB MED6 CUZD1 CCDC88A DGKQ HSF2 DDOST LAMP2 FAH DPM1 PSMB2 CALCA UBA52 TGFB3 BCLAF1 MED21 DAZAP1 MAPKAPK2 KCNE1 PIK3R2 TFG BAIAP2 USE1 CALCRL RFT1 MIS12 PYGB CSGALNACT2 DCC MAP2K2 FAM3B ERCC3 C4BPB EIF2AK2 DRD5 ACKR3 CNTROB DKK2 LMNA ARID5A CD37 ARHGEF2 PRPF31 ATP12A MAD2L1 CCR6 PSMA7 KCNA10 CYP7B1 DNMT1 PSME2 FHL2 SERPINE1 MMP11 LGTN CUL5 GRM8 P4HA2 YWHAB CENPI PPIE TLR3 CORT ITGB1 HSPH1 RPS6KA3 ZBTB38 SIAH1 KCNMB4 TLR1 UGT2A1 GATM F2RL1 NT5E ENTPD4 RLF GDNF KCNQ4 ECHS1 FANCC PDGFB CNTN6 SLC5A5 PIGU S100B

Column: 41598_2018_25357_MOESM4_ESM.xlsx-Pathway_database-Unnamed_66
Caption: we queried the induced DE genes in the MSigDB database32. Nine of the top 1**5**  Supplementary table 5
Genes (556): GABBR1 LMAN2L DYRK3 SERINC1 EPN3 CCS CTNS CENPU KAT6B SHC1 KIF2B PPIG POLG2 AKAP7 DPH3 CCR6 RTP2 MT-ND3 KCNJ6 PRKG2 UQCRB THBS2 RPS23 NRG4 ERBB2 F2RL1 CDK13 LHCGR PDGFC H2BC1 RPL34 RPS6KA4 CCR7 KRAS OR12D3 ENPEP CFHR1 RPS4Y1 BNIP3 DFFA UGT2A3 TIMM13 DOP1B NDUFV2 IRF4 NOLC1 UFD1 CD3E FTH1 CALM1 GTF2F1 KLF7 EDNRA NR0B2 SCN11A TAB2 FASLG MT3 MAPRE1 TRIB2 DAD1 CPLX1 AQP4 HTR3A BID UHMK1 TBL1XR1 CDK11A PSMA1 KCNC1 H3-4 MMP12 CHRM2 NOP2 H2BC14 AGTR1 CXCL13 DDX39A GCH1 FGF20 SIT1 EIF2AK3 GUCA1A UHRF2 KIR2DS5 MMP9 MYBPC3 CARM1 GDNF WEE1 PSAP TCF7L2 ERCC1 MAGOH KALRN GRM2 TNNC1 IL5RA PPARGC1B MADD ATP1A4 HTT UBA52 PLCD3 CD28 CAPRIN2 WASF2 PTTG1 PPP2R5D RPA1 SNRPD2 UGT1A1 SSH1 CITED2 CALCR RUVBL1 GNAI2 PICK1 SELENOS ZMIZ2 PAM ATG4D PSEN1 RASSF1 S100A12 CD81 GCSH KCNN1 RUNX1 IL4 LAMC3 PSMD10 SNRPD3 PHGDH CAMKK2 FGF19 PMPCA NDUFB5 PTK2B GNB4 MAOB BRAF SLC25A22 FANCG RTN1 LHX1 DUSP7 DDX23 EDNRB PRKAB1 SOCS6 CACNB2 PSMD2 HTR7 PSMA3 UBE2N KCNA2 SLC17A6 CARD11 AQP5 SNRK KCNH3 ERN2 SERPINF2 PRLR EIF4G2 MPDU1 BBC3 RELA FGD2 APPBP2 CASP4 DEK GRIK1 ENOX2 SMAD3 MAP2K5 SOS2 DAPK2 CLEC1A RFC2 KLK5 SEC22C BMP4 SLC44A2 HSF4 GADD45B GLI3 GHRL CHUK SELL CCKBR SEMA7A RAP1B POLA1 IL1RAP COPG1 NR1H3 CKS1B MED8 PPP1R1A SREBF1 TGFB2 FOXO1 POLD4 PIP5K1A NNAT ERP29 ERCC4 DUOX2 MAPK9 PPP2CB FOXO4 CTCF CHMP1A SRSF4 TIAM1 ING4 DEDD2 TRAF6 FSHB PRPF40A RTCA ERGIC3 NRAS MAPK1 SLC5A8 RPS6KA2 MED6 RPS14 SSNA1 PRKCA APOA2 H3C14 GALNT11 DLGAP5 SRSF9 ERBB4 LIG3 PPIL2 CPAP CDCA5 PLCB2 HPGD TICAM1 MIF PSMC6 EIF2AK4 CSF3R STING1 TRIM27 BCL3 HELLS GHSR MAGEE1 MTSS1 SUMF1 ATRX DBF4 GPD1 MTHFR TLR3 MYC DRD2 GLP2R SPOP PSME4 PRKAG1 POU6F2 E2F1 SYCP3 YWHAE CHRM1 FXR2 CDKN2D ELF4 PLA2G4A NR0B1 GNS EIF2B5 MYO6 DNMT1 CEBPG IFNA7 RPL13A DARS1 BRCA1 CHRND PIK3R3 COX4I1 RALBP1 FEN1 MAPK3 UTP4 MMP8 MAPKAP1 CROCC SGMS1 PLPP3 NCAPH KCNK1 ATP1B1 LATS1 CPT1B NCK2 NFKBIA SCN7A BLMH TLR7 IFNA6 MYH9 EIF2A PIAS3 KIF1B PAK1 LTB DAZL PPP3CC RPL26L1 BCL2 CTNNB1 CDT1 ST8SIA4 FGD6 PPP5C VPS4B ERC1 KCNG2 HDAC3 CDKN3 SCT CGA NDUFA6 RPS20 MALL DERL2 DUSP4 IER3 ATXN10 KCNE2 ATP2B2 STUB1 SP1 BAX TARBP2 COL3A1 CXCR2 NUP107 DCX IFI44 GJC2 HSPA4L CBLN1 GNA14 RAPGEF3 RPL12 LASP1 TGFBR1 MAPK10 POMC THRAP3 KATNBL1 MOV10 CAMK2B CSNK2A1 H3C13 TLR4 PRDX4 PRKCB TPRKB RPS27A PSMD4 B4GALNT1 PIK3R2 SMC3 GAN NTHL1 PLA2G4F ARSF NLRC4 HRAS TP53AIP1 CCL3 RNASE2 LATS2 EDEM1 TYMS NFATC3 IGF2BP3 SPRR1B EPAS1 NUP58 KCNH4 CASP8 SLC25A12 TP53 CASR PSMB3 GSN CCR2 PTS MRPL55 TUBGCP5 CALR RAC2 PIGV PTPRF OR1L4 POLR2C FUT8 CD24 ATF7IP CHRNA7 ATP1A1 STRADA IL15 PEX7 ARID5B HCLS1 CNTNAP1 NTN3 NFKB1 MMP2 EIF5 FAF1 PCK2 CXCL6 ERAP1 FUCA1 HASPIN TRAT1 DCTN2 UGT2B10 SAA1 PTK2 GABRR2 PEX19 INTS8 RBFOX2 CDK9 ZYX SELP RAD21 RPAIN POM121 RIPK1 TAX1BP3 MPZL2 HLA-DQA2 APLNR MUL1 UGT2B11 CASP3 PSMD5 DRC4 USP4 HTR2A RNF11 MYL9 PSMB1 ANGPT1 C5 CP G3BP1 LDLRAP1 TIMELESS SLC27A5 RIGI KATNB1 PIK3R1 GUCA1B ARIH1 PPP2R5C RAN ARID1A TNFRSF1B FAM3D CD19 DR1 S100A7 CORO7 CD74 COL18A1 PSME2 SMARCE1 ENTPD4 DKK3 AGER EPGN MRTFB C3AR1 PARD6B PGR NOD2 NPR1 RAB5B SLC3A1 ADRA1B SLC18A2 OCRL COX7B MGAT4B DHPS LMNB1 KCNS1 PGM5 PIGA RTN4RL2 FLI1 CACNB1 CDC42SE1 PFKFB1 GNG11 THY1 CHRNB2 PPP6R3 CREBBP MATN3 CXCL10 KCNJ5 CTPS1 KRT2 NOC4L DPM2 ITPR2 PLP2 DNAJC5 G0S2 AKAP9 H2BC26 PRPF8 RIPK2 SLIT1 LEP PCLO RANBP2 POLR2J PCNA GNPDA1 H4C13 FMOD PI4KA MYOD1 EIF4A3 COX7A2 ITPR3 CCR3 PLA2G6 HMMR RPN1 ITGB4 ERCC6 CDC23 FMO2 DGKZ HLA-F

Column: 41598_2018_25357_MOESM4_ESM.xlsx-Pathway_database-Unnamed_67
Caption: we queried the induced DE genes in the MSigDB database32. Nine of the top 1**5**  Supplementary table 5
Genes (543): EIF2AK4 CLOCK EIF4G3 KCNG2 KRT3 RNF4 BABAM2 HEXIM1 PAK2 LAT SRC IAPP HSP90AA1 CCKBR MATR3 NDUFB6 AQP6 TP53I3 MED9 PRKCG SCEL TAB3 KLK7 YWHAG HCFC1 BMP6 MT-ND4 EIF5A ARL2 MAPK11 MOS PRMT5 MDM2 NOP56 GJD2 PTGIS DHCR24 PLBD1 CCL4 IL7 DAPK3 DRC4 PROK2 MYOZ1 UGT2B10 GGT1 EPS15 TAB1 CDK5R1 CIDEA THBS4 GLMN IFNA7 COL4A2 ERCC5 DRAP1 KCNIP3 NRAS NPM2 POLE RPL14 MAPK3 ARSG CXCL8 PLA2G6 RAPGEF3 RAB5C PIK3R5 FGF2 MCM10 HTATIP2 COX4I2 DUSP16 THY1 PFKL INO80 NDUFV3 EGFR CENPF G6PC1 ZNF148 MATN1 BNIP3L PRF1 IL17F FOXO3 ATP12A SH2B2 SUMO1 CARTPT IGFALS CD52 APOA4 CDKL1 TGFB1 PDCD6 PXN SLC18A3 KCNC3 GABBR2 UGT2B15 UCK1 RAC3 RPS24 HLA-DQB1 RASGRP1 PIK3R2 PRSS3 COPG2 CCNA1 ANGPT2 EPB42 F2 ILF2 CD81 MEPE BIK DPM3 RPS6KA5 CTAG2 MRPS10 SRPRA NPAS1 NR1H4 SSH2 DDX25 SCN1B ELK1 ERCC2 CASP7 FMO3 ZAP70 B4GALT4 TNF UBE2N PRKAG2 PPP1R1B SERPINA1 LDB1 ROCK2 EEF1A1 GSK3B PSMA4 MMS19 RPS6KA3 SCUBE1 BCL6 PLCB1 CDK11B MALL RELN H2BC3 TNNI3 TRIM25 CAPG ARID1B MMP14 EGLN2 CASP4 CHRM2 KLHL27 TIMELESS TYROBP CXCR4 PNMA1 NCSTN CDC42 KCNJ6 PTAFR TSC1 CBY1 PIAS4 NPR2 HAUS2 CDK2 RNASE3 H3C13 H2AC18 E2F1 WDFY1 PSME4 PITPNM3 HDAC4 HS3ST5 CCR7 GNG12 COL1A1 IL15RA PPP2R5D ATP1A4 TGFBR1 ATP1B3 DCT GPR68 PHYH SLC6A12 PIK3R3 SCN9A SLC44A3 CXCL1 SLIT2 MYO9B POLR2J2 GNRHR CHRNE PCNA IFI6 CIAO1 CSNK2A2 CDC37 CCR4 PKP4 PPOX NOL6 TIPIN MYC DDX3X GK CPNE6 TGFBR2 CPD FOSB DCTN4 NFKBIA SLC6A14 AQP5 H4C14 NFATC4 GTF2H1 PSMD3 TLR6 KCNK10 PLCB3 FTL SRPK1 RPS27A HTR3B MAST2 CLEC1B LAMP2 FOXC2 CKS2 CD200R1 PPP2R2A LAMTOR5 SERINC2 EPC1 PSEN2 NR6A1 DMPK SOS1 STAT5A SNAP23 EREG PROC STRADB RIPK2 FEN1 CXCL12 CD151 GUCY2C MTSS1 CASP6 CACNB2 MYH6 KCNK1 HLA-G KCNJ11 CALM2 CAMK2A TAF9 SCTR KCNN3 MSN SERPING1 DERL3 PABPC4 RCC1 PSMB10 FOXP3 GADD45G IRF2 MYO6 ATP1B1 CGREF1 PDE10A PNKP RPN2 MAPK1 CELSR3 PTBP1 ATXN3 SOCS5 SYNE1 SLA2 HPSE DUSP6 UHRF2 PRKX SUMF2 SLC25A13 TLR8 CIITA PIGY CXCL9 PSMD1 CCK NUP42 MYH10 GEMIN2 TGFB3 PDGFD DUSP8 CREBL2 TBC1D10A POMT1 KCNA3 KCNS3 USP18 MTAP COX7A2L CYP11A1 GRM3 EPB41L1 KCNH4 USP5 AQP1 PRKRA MAML1 TXNL4A NCAM2 RHOB DKKL1 MMP9 RELB CILK1 LIMK1 CRK JUP POLR2D EIF2AK3 MMP13 SLC25A3 PI4KB WWP1 SMAD4 GCHFR H4C16 PPIA BLNK CFHR3 PDE1A RUVBL2 AGTR2 FGF1 C4BPB DRD3 GCLM CD24 RPS5 BRCA1 DCTN2 CXCR3 ERC1 PEX26 LPAR3 TLN1 CARM1 EGF ARIH1 SIAH2 NUP133 TRADD CUL2 PTPRG ATP2C1 CHUK IL2RB HECTD3 AKR1C1 SNRPE EXOC5 KIR3DL1 GLO1 RAPGEF4 NDC80 PSMD5 GNA15 PSMA2 ATN1 NAGPA SNRPD3 TLR4 MALT1 DDOST CD83 IL6 CD33 MYD88 PPP3R1 PSMD6 RPS28 RPA2 NEBL NFKBIB PIGB GHRL SUPT16H ERN1 FGF21 SLC27A6 EDNRB GNB5 H2BC15 PLCD4 CENPK CACNB3 PRKAB2 DLG1 CCND1 PLA2G4B PPP3CA CXCL11 BCL10 TWIST1 PRKCB LIMA1 TIMM17A DR1 YRDC MAP2K1 IFNA8 ERAP1 TICAM2 FKBP1A ITPR3 CHRM3 RFC3 HOXC10 SART1 KIF2C S100B FUT9 CBL FTH1 MMP24 IBSP PDE3A TBL1X CAMK4 LEPR LAYN RPS21 HACD3 STS MRTFB TLE1 DNAJC19 NDUFA7 RTN4 MAPK8 GRIK2 CHRNB3 NFS1 AGGF1 EIF2B1 DKC1 NR0B2 MLYCD IRAG2 FGD4 PIK3CA IFNA17 ENKD1 ADRA1D UGT2B11 KAT6A AKT1 LIG4 DEFA1 PRPF40B SMAD3 CCR8 DUSP12 SCLY GNAI3 NFAT5 TUBA1A PSMD11 GNAI1 LRP1B UQCRC1 MAN1C1 PKMYT1 CD4 DNMT1 POT1 RANGAP1 MYLK LATS2 GPD1L KCNIP2 WAS RANBP2 SLC17A7 CDH13 SRSF5 BCL2A1 FTCD POLD1 FOSL1 OR13A1 ATXN1 RPS3A NTN4 TUBGCP6 LHX3 COX7B2 CENPA OR1L6 PSMB4 NLRP12 GUCA1C TRIB3 PARD6G CTF1 CROT RAB3GAP1 HTR2B PPT1 MYL6 PPIH STT3A GAA INTS9 CDH1 FEV CALCRL ERBB2 GALNT12 SQSTM1 APOM PSMF1

Column: 41598_2018_25357_MOESM4_ESM.xlsx-Pathway_database-Unnamed_68
Caption: we queried the induced DE genes in the MSigDB database32. Nine of the top 1**5**  Supplementary table 5
Genes (539): PSMF1 PSMA5 GSK3B CYBB CXCR2 MYLK2 RPL15 PSMA3 CBFB MAPK8IP1 DCLK1 ERCC6 MAPK14 EIF2B2 CSNK2B SLC7A5 KCNIP2 AKTIP DLK1 SNAP23 CSPG5 CGRRF1 CIRSR COL4A3 MMS19 MMP14 TP53 PRKAG3 GGT5 CX3CL1 TLR7 CDK7 BIRC2 SCIN CUL1 HPSE2 DR1 POLR2E RACGAP1 IL18 CIDEB GGA2 TOP2A CHRNA1 PSENEN POLA1 MYL10 CENPE GRIK4 KCNS3 ATP1A1 RANGAP1 EIF2AK4 EZR PLCE1 PGR FIGLA MAP3K5 RPS27A SAA1 IGF1 MRPS11 NDC1 RRP9 CYFIP1 ADRA2A FOSL2 KCNJ1 PLP2 CD40LG NCKIPSD GLO1 CSK TICAM1 IRF7 NDFIP1 RPL13 TRIP6 UGT2B11 USE1 DCK CCR8 SHH MAP3K20 ATP6V0A4 UGT2B17 MAML2 STAT5B PIK3R5 MLST8 CACNB4 DYRK1B ERCC2 DUSP21 MMP2 SLC25A6 METAP1 SAR1B NUMA1 IFNAR1 PARVA GABBR1 RPS6KA5 RAD17 CD3E GABRA1 LIMK2 AQP2 MEA1 KLK8 PDE1B PTTG1 TIMM17B TBL1XR1 KCNJ8 BIRC3 APP FLT3LG RAB3GAP2 ERCC3 DLG4 ELL3 CLCA1 HDAC5 ATP1B1 PSMD6 CIMAP1B USP39 CD4 INSR COX7B NOP58 DRAP1 SARS2 H2AC19 CASP8 PSMD10 THEM4 BMP7 NPM2 CDCA5 POLE2 SRPRB CBLC GCLC TP73 ATXN3 MAGI1 CXCR4 EPGN CXCL13 CD55 CD84 HDAC6 SORBS1 NR1D1 DNAJA3 RPRM HS3ST6 DCTN3 ERAP2 TPI1 PIK3CB SDS PROS1 COIL HTR1A RASGRP1 FPR1 GNAI1 FBXL2 SMG1 TLE2 PIPOX NR1I2 SPI1 EREG DCTN1 FXN CDK4 EIF4H PSMB2 DYNC1I1 REL MSMO1 IRAK3 SERINC5 HTT MAP2K2 LOXL1 DDX39A NUP153 SMARCA1 POLR2J3 BAAT ERBB3 CCKAR TFPI F2 PIGV INSL3 SEC22A UQCRH F2R PKP2 KCNK17 CD36 SRC PDE3B FTL IFNG YKT6 BABAM2 PPP2R5E IFNA8 CRY1 LDLRAP1 SOCS5 HERC2 PLD1 ELANE GBF1 ERLIN1 PPP3R2 SLC6A14 CXCL12 IFNA4 SLC44A4 TREM2 MAP2K1 FLNA NLRP2 TUBA4A ERBB2 GUCY2D PPP1R2 PSMD12 RAB6A ATP1B4 CCR5 MAPK11 SCN2A G6PD MYL6B AVIL PRKG1 IQGAP2 CFP RPS6KA1 DOHH CRH PPP2R3B SOS1 SDHA DTX1 MAP2K6 GPX1 PDP1 NT5C PRPF6 PLCB2 UBA52 NCOA1 DDX19B NFKB1 PTPRH GHRL PRKAG1 TAB2 NECAP2 PTPRJ CHRM1 PPP3CB IL19 PML COX7C GLIPR1 ERN1 IVNS1ABP MAPT TLR9 GALC SDC1 DLG3 NOP10 ARID4A GJD4 PTEN HSPG2 SLC17A8 SNRPF TLR6 NDUFA8 MAPK9 AGPAT1 RYBP KATNA1 TNNT2 COL1A2 PEX3 LCK H4C15 KCNC4 BTK NF2 GNAI2 MMP25 SLC6A6 UCK2 NET1 OR13C2 INHA SEMA3B WWP2 OR1L8 MYH6 H4C14 ILF3 RPS6KA6 CHRNB4 FST ZFYVE16 MCL1 GNAQ KL VHL IGF1R FCGR1A ATRX PSMD4 DDX43 IL6R PDE1A RINT1 PTPRC PNN COPZ1 HDAC4 AIF1L AKR1D1 CAMKK2 FGD5 MAFA CCL2 EDNRA CDK2AP1 HEXIM2 NF1 STT3B GEMIN5 DEFA1B CASP8AP2 PRIM1 NRIP1 CNBP SERPINE1 MAP4K2 KCNA4 RPL27 PSMD7 ERN2 CARD11 TGFB2 RBM5 KIF3B TRADD RNF5 RPS23 G6PC2 MT3 CCL11 BTG1 CDKN1A NCOR1 CYP11B2 PRKACA DMP1 PSMB5 PSEN1 KRT31 RNASE6 SHC1 CCND2 CHD1 TPD52L1 UGT2B15 UXT CD207 KIR3DL2 ENTPD4 TGFBR2 HMGB1 SMAD5 CLCF1 CCL5 CYCS FOXN3 SVIL SLC1A1 NECAB3 GP1BA CLEC2D NXF1 PTGS1 TRAF2 ZNF281 MYH7 SRPK2 HLA-DRA DUSP7 PRKCD TGFB1 MCF2 BCLAF1 FGF10 TLN1 TEX35 CDC42BPA NFATC1 HBS1L CIDEA DHCR24 CENPC FGF20 PLA1A TNFSF13 MAPKAP1 CYP11A1 KCNN4 DYRK2 PLPP1 PIK3R3 IGFBP1 PIF1 RAB11FIP5 LTBP2 PELI1 FOS GNG10 MNAT1 RPA3 ITPR1 SAP18 SMURF1 C5AR1 ITGB2 CDO1 PLA2G4E KDM4A LTB4R2 CCR9 H2BC17 BOC GRM4 GAMT APOE CACNB3 HMGCR SMAD4 AQP6 SUPT4H1 BDNF RCC1 CHRM5 MGP POR CDKL5 PIGA RAB35 OAZ1 SYNE2 PLCG1 GNG13 DDAH1 EGF COX5A CALM3 NFKBIB CD24 BMAL1 PDGFRA ANKRD1 CHRM3 GTF2H4 PRKN KIRREL2 SNAP29 GALNT13 NOD1 RPS25 EGFR KAT6B MCM2 ZAP70 ART1 LITAF NDEL1 HACD3 MT-ND4L RAC1 HTR3B TCIRG1 RASGRP4 KCNV1 RFC4 MYO6 LSM1 SRSF6 WASL ULBP1 CASP6 CMKLR1 CENPL HADHA LLGL1 ARSH UGCG NTNG1 USP6 HSPA4L CCNB2 LRP1B BCL2L1 PFKM KCNH1 RPS6 TNFAIP6 DEAF1 NPAS2 MATN3 ATP1B2 VEGFA GUSB FOXD3 RPL35 RAF1 NDUFB7 AQP7 PPM1D

Column: 41598_2018_25357_MOESM4_ESM.xlsx-Pathway_database-Unnamed_69
Caption: we queried the induced DE genes in the MSigDB database32. Nine of the top 1**5**  Supplementary table 5
Genes (527): NF2 MAPK12 PSMD5 RAF1 S100A12 NDFIP2 CHAD GALNS NRAS NGLY1 RNASEH1 PSMD11 CD38 PDE1B MAML3 ADRA2B NBEA TGFB3 NPM1 PTPRJ LSP1 PRKG2 RASL10A POLH KIRREL3 GRIN2A SKIL GADD45A MYL12A FGD6 RPL27A EIF5A CYFIP1 NNT MAGI2 CRX PRPF8 HTT RALBP1 RAC2 CDK9 IL7 DNASE1L2 NFKBIA KCNJ10 ERBB4 SLC1A2 MCM3AP LRP2 CAPG CCR6 GTF3C1 ENPP2 CUL2 E2F1 RAB14 SLC7A2 SEC13 PPP5C UBA7 ID3 TLR9 GPAM MAPK1 NDUFB8 BCOR POLR2K AUH POLA2 NSD1 VEGFB POLR2F CLDN1 LHB SUV39H2 SMO GYG2 TLR7 UBC FLNA TNXB CHD2 DDAH2 CALY FOXN3 IGF1R HLA-A CHRND PIGZ TIMM23 NR1D2 GRM5 CCP110 GUCY2F MEPE RASAL1 AQP3 RAB6C NF1 MTOR BOK HPGD IRF8 CASP9 CCL13 CCKBR GNAS H2BC5 HDAC1 MYLK3 CCND3 QDPR CX3CR1 KATNB1 PDPK1 MAPK8IP2 PRKG1 SLC18A1 ARSI TLE3 DCTN2 CDKN1B FOXP2 SRSF7 PTPN6 ALK HDAC6 KAT8 RFC5 AGPAT2 NR0B1 OR13C3 PMF1 CDH1 IFNB1 VEGFA DEFA3 MT-ND5 TOP2B CIDEC IAPP RPS24 CD226 TPD52 TMPO CBY1 KCNJ1 MRPS12 GPX1 UGT2B17 SOS2 NRSN1 CAMK4 SLC2A4 MDM2 CD47 COL2A1 GAA MORC1 USH1C ADGRF1 CD81 CASQ1 CILK1 VPS72 JUP MYH7 PIGB POMT1 ATP6V1B1 CDC42BPB TAB3 MSX2 APTX NOD2 RASGRP3 INHBA ERC1 CD40LG RND1 MAF PTPRC SOD1 FGF21 ATP2A2 CLCA2 CHRNA10 CHST4 PTGS2 F10 HMGB1 OGT MYO1E GLCE ITPR2 ERLIN2 NPTX1 KRT1 COX5B DDX11 ART1 MSRB2 RPL13A YBX3 THBD TGM3 PSMD8 KCND3 FCN1 H3C1 NSL1 LATS1 AIFM2 TERF1 SLC6A15 F2R NR1I3 SOS1 SORBS3 TNFRSF8 PPIL2 ART3 PSMB3 GSK3B BIRC5 RSAD2 KLB GABARAPL2 CXCL13 PEX6 OR1M1 PDGFRB GCLM EEA1 MTSS1 DDR1 PLA2G5 AQP1 DRAP1 TM4SF4 RYR2 RAN TAB1 MAP3K6 CDK6 PPP3R1 TMED4 RPS6KA2 ELF1 H2BC26 SGMS1 EBI3 USP33 MMP3 NECAP2 SNRPG KCNQ1 NCOA2 PABPN1 MYO9B SCN2B PGD SSR1 BLNK CD9 COL4A4 SELENOS PARVB CLEC4A GNG2 NT5C1A EPGN EIF2B1 SPINK5 SAP30 ZER1 GNAI2 SDHB DOLK BCL2L10 GGA3 MAP3K10 CTDP1 CACNG1 DNM1 IL2 UBQLN1 ATXN1 MYD88 SAP18 SLC44A5 SERPINF2 KDM5B TBK1 ICOSLG PRIM2 BCO2 GNAI3 CEBPG DNAJB9 CXCR3 SURF1 COX8A CABP1 SNAP29 AQP8 SMG5 IRAK1 GNS TUBB CDK4 SNRK PIK3CD IFNA7 POLD1 BMPR1B GRSF1 LMTK2 CERT1 KCNA5 ERCC4 DDX3X FGF11 PLCG2 CASP8AP2 PLPP3 EIF5 GABPB2 IGFBP2 DDX54 TSC2 KCNJ9 UGT2B28 ECE2 CACNA1A COPS2 MAP2K2 RPS27A SMC1A ERBB3 CYP27B1 FPR2 ECT2 OAZ2 RPL35A CHEK1 GATM USH2A HS2ST1 ANP32A RPL35 PLCG1 TRAF2 PELI2 DHCR7 PAK1 ANOS1 PRKACA SPON2 COL5A3 IFNAR2 PTEN DYRK1A CCL7 RELA BTK CXCR5 FRZB INCENP RPS26 HLA-DRB1 CENPH PPP1R8 CYP4F11 RPS7 FMR1 MNAT1 EREG H4C15 MALL SKP2 RUNX3 CITED1 FOXL2 BTG1 RNF7 SMAD6 RBM8A HRAS CETP TPM1 GCK SRSF1 NDUFA9 KIF3C MRPL12 CHRM2 TGFB1 PLA2G2D EPHA5 IL1A TP53 HOMER3 DTX1 PCNP COMMD7 ARL8A SEMA4F KHDRBS1 SCN1B EIF4A3 FXN RTN4 NFKBIE NINJ2 SPACA3 LCP2 CCM2 SDC2 MAPKAPK2 UGT2B15 MC1R PSMA4 PRKCE PKMYT1 GLMN CYP11B2 ERCC3 KCNH2 CNIH1 FAF1 MTHFD2 MARK4 COX7B2 CNR1 FBXL4 PMVK CENPM CXADR GALNT14 KIR3DL3 PRKAG2 HDAC5 EPAS1 FOXA1 CCR9 SLC27A2 SCAF11 ERN1 PEF1 FOSB ATP1B3 TLR8 PSMA6 SLC7A8 PRKACB CAND1 THTPA MYL2 CORO7 SYNE1 HADHB BTLA ULBP2 RIDA MCHR1 H2AC20 PLD2 GABRA2 NUP155 VAMP4 RCC2 MFN2 VAPA CARD14 LEP PSMD13 GNG11 UMPS ATP1A4 ERCC1 AKR7A3 DERL1 S1PR2 G6PC3 CACNB4 FGF2 LSM2 STAT1 GABBR2 FADD TYROBP TJP1 CYP46A1 CCDC88A MMP15 RUVBL1 KCNK3 PTPRT IFNK MCM3 KRT37 NLRP3 PIK3R5 AQP7 DEDD NELFE NUSAP1 PSMD7 PLCB3 MTIF2 CHRM4 RASGRP2 CYSLTR1 HTR4 GALR2 NCOR2 EIF2B3 NOTCH1 DNAH1 DAPK1 NFATC2 TICAM2 DMPK CENPF PSMB6 AZU1

Column: 41598_2018_25357_MOESM4_ESM.xlsx-Pathway_database-Unnamed_70
Caption: we queried the induced DE genes in the MSigDB database32. Nine of the top 1**5**  Supplementary table 5
Genes (531): PLD1 SGMS2 RASSF1 CDK7 OTX2 DCLK1 INS BMI1 HS3ST1 USHBP1 SNAPIN CHI3L1 RUVBL2 PAK2 MARCKS LHCGR PRKACB DYRK2 F11 SLC3A2 NUFIP2 MTMR14 CLDN10 ADRA2C TBXA2R DDO TLE4 GATA1 TFG CUL3 PAPOLA MLST8 NMUR1 VIP CERS1 CDH23 RPA1 PELI1 PSMD8 CDC42BPG SDC3 POLA1 CDO1 BMP1 KCNH3 CXCL14 DDX43 MAPK8IP3 HLA-DRB3 MT-ND6 COX7C ERN2 OPHN1 RPL28 CMKLR1 ROBO1 VEGFC FGF22 SEC23A VCP GTF3C2 GNAI3 EPC1 YWHAG HSPB1 CDK5R1 NRDC BIRC6 MAPK3 SERPING1 CARM1 EDDM3A GABRA3 OGT NR1H2 ENPP3 PSMA5 FBXL6 PPP6C TGFB2 ANXA1 PRDX1 DRD1 CNR2 CBX4 ERCC2 BTRC EIF5A H2BC21 POLR2G HLA-B F2R DYRK1A MYO6 GCDH SLC7A4 ERCC5 SERINC1 CTCF RPL14 PLD3 RPS25 UROD AKT1S1 SRSF10 PDE1C FPR1 IGF1 GAD1 CHRM1 PLCZ1 NT5C1B FANCC KRT10 EPHB2 CSK PLA2G10 SCN2A TERF2 FAF1 COL4A5 CDH13 ME3 HTR5A UGT2B4 IL2 KCNQ2 NDUFAB1 DYRK1B CYP19A1 AQP9 DUX1 CDX2 CLCA4 COL3A1 CD40LG KHDRBS1 FLNA S100A12 PSMB7 ZMAT3 ELK1 UGP2 NUDC EPB42 PSIP1 RPS8 MIS18A GYS2 MSRB3 PEX7 NEK6 GPR3 SMAD7 DNASE1L3 GABRA1 PSMD9 PRPF19 SAP30 NCK1 IFNB1 LRP3 MAP2K1 PXN KLRC1 TPR DNMT3A CHRM3 TIMM50 PLA2G6 G6PD DLGAP5 REV1 IL7R CXCL1 FPR3 CCL16 SMOX SYCP3 PLCG1 PSMD12 H3C2 PLA2G2E ATP2B1 AQP8 TRIB3 ARAF PTK2 KCNB2 MYL12B RPL27 BRAF PLEC ATP5F1A KCNK1 PELI3 CASP9 NFKBIE SRSF9 MOV10L1 FGF12 PRKACG SGCA CARD14 GADD45G LATS2 MRPS15 SOS2 DCTN3 DEK ART3 MLH1 HDAC7 PITPNM3 PFKFB1 DDR2 CCDC39 TLR3 CXCR6 GLDC GRM7 ASMT SMG6 EIF2B4 KCNJ12 HEXIM1 RHOA PLCG2 RPL17 SRRM1 RPL36 BCL3 TP53 MC2R NFKB1 E2F6 CASR TOPBP1 OR13C4 FSHB SPINK5 IMPG1 PGLS CCNH DHRS1 EEF1A1 MT3 S100B DNM2 MAPK1 H2BC26 F2RL1 NECAB3 DAGLA RPS6KA1 VPS45 SPHK1 IRF1 SLC7A9 GHRH SULT1A3 CACNG1 CARD11 PSMD14 CHST5 GGCT DAPK2 PAM NF1 RGN RPL35A KHSRP BDH2 GIT1 ERBB4 CCDC88C FOXP3 PSMD6 IFNAR1 TMEM101 TAB2 STAT3 PIGC RCC1 CCT3 HS3ST5 TLR9 PSMB4 VWF CPSF1 TNK2 MYH9 NGF TGS1 RAB13 CD247 CYFIP2 CHRNE CD7 KIF1B KCNA6 BCL2L2 KRAS SESN1 NOX1 CXCR4 GPAT2 COL4A3 AKAP7 NLGN1 NSUN2 AGPAT3 MMP7 NRSN2 NFATC3 PIK3CG ATP2A1 GNG12 ORC2 SDAD1 PUF60 RPS6KA3 CDKN1C DNAH2 TBK1 LECT2 NCSTN CCNE2 POLR2A GSK3B PRKACA ZAP70 RAC3 PTPRK IRAK3 SLC6A18 SMC3 ERCC3 B3GNT5 CAP1 GADD45A UBA52 UPK1A RBMX CCR7 LAMA3 RPS27 KCNK4 CENPN ESPL1 UGT2B17 HPS4 ATP1B1 CHRM5 LSM3 ETF1 CACNA1C COX7A1 COX18 BNC1 GNG3 MMP16 NR2C2 AQP4 MAGED1 IRF4 TM4SF5 HDAC2 KIFAP3 UPB1 F2 EREG TGM5 SERPINF1 COL9A1 SLC47A1 EIF2B2 RAPGEF2 MGP S100A2 ILK GOLGA5 CCL8 ATXN3 H3-4 ID4 RELA ICAM1 B4GALNT2 OR1N1 ZBTB32 KCNJ10 KIF4A TUBB4A DERL2 SNRPN MPV17 NCOA3 RAB7A KRT38 KDM5A NDUFB9 DDX56 BECN1 SMAD6 MAP4K1 TPM2 CITED2 VCL POLE CYP39A1 CHD3 OTUB2 CXCL8 GRIN2B PRKG2 GNAL FOSB PARP1 SDHC GALK1 GALNT2 CEP57 PRKCG MYL3 MRPL12 RHOT1 CRABP2 FCN2 UBE2D1 RNASEH2A FOXD3 DOLPP1 PROS1 HGS PRKAG3 FOXA3 VAPB NPR1 IGFBP3 ARL8B SOCS5 PDPK1 UCP1 HEXA HIPK2 GSTP1 CD1D RAC1 ELF4 GALR2 POLR2L PHLPP1 NUAK2 CHRNA4 NPC1 CDIP1 NET1 POFUT1 RAE1 TAMM41 ERN1 CD47 TRAF3 RDH16 SELL BTK ALOX12 SHC1 STMN1 MAX NFKBIB RIDA EEA1 CRYAA SLC27A5 NCBP1 NUSAP1 JAZF1 VEGFB MCM4 SLC18A2 NR4A1 ATP5IF1 GML COX8C CCL20 SMAD2 SPRR1A DEFA4 SCN4A RCN1 MED1 MTIF3 ULBP3 NUP188 RASGRP1 GCM2 PLCB4 SYNPO DCBLD2 IL12A TLR8 CCRL2 RAF1 MAPK13 MDFI GBA1 GCNT2 MMP15 MAGI3 PSMA7 CDC25A MCM7 KATNA1 IL20 TLR2 ARSJ SLC1A3 RNGTT IDO1 SMPD2 MAP3K11 NRSN1 MAP3K10 ITPR3 CHRNA1 CENPI KCNE1 CACNG2 PHKA1

Column: 41598_2018_25357_MOESM4_ESM.xlsx-Pathway_database-Unnamed_71
Caption: we queried the induced DE genes in the MSigDB database32. Nine of the top 1**5**  Supplementary table 5
Genes (523): NDUFC1 ASPRV1 DMC1 ITGA1 LTB4R2 AQP5 SDC4 MYH9 PLCG2 CIDEA NUP205 SGCB SMAD3 NFKBIE SRSF1 ZEB1 RAC2 CD24 E2F1 EDNRA CYP2J2 ELANE DAGLB RPL36A HTR6 FOLR1 PAK3 EIF2B3 TICAM1 NAA15 HS3ST6 TGFB3 IGF1R IFI44 MLH1 CHRM4 NUF2 TIMM8B ELK1 ERCC6 ERCC2 LAMTOR5 SOS1 IFNG RNPS1 RPL36 NCBP2 HDAC8 RB1 POMC RPS28 DEFA5 DHX38 KCNH4 MRPL19 CDK5R2 HLA-DRB4 DYRK1B MYL2 RAB29 RGS19 IFI27 KLF12 PSPH SLC7A5 SMAD4 POLR2B SEC61A1 MAML1 TERF2IP TIAM1 DNAH3 VHL DCTN4 CARM1 ATP2A2 MTRF1 PSMB8 CD3D ANXA3 RPL29 GCLC CALD1 GCM2 PSMD7 PRKCI GGT1 COLEC12 SNW1 MLH3 NR1H3 KRT13 GRM1 PRDX5 GNAQ GIT2 CREB5 GABARAPL2 RPL15 SPRR1B NUFIP1 ADRB1 GFI1 POMGNT1 PMM2 SEC13 CD1D KIF1B MMP16 SLC27A6 IRF2 POU6F1 TLR4 BNIP1 TNFRSF8 OR1N2 SORCS3 COL4A1 MIS18BP1 GGA1 NFAM1 TPM3 RPL27A GADD45G HAS1 LRP8 FOXP3 MYL6 TUBB4B MT3 MCM5 RETSAT IFNAR2 NFKBIA KAT6A STX5 CCNG1 CLDN11 EFNA3 IL2RB PRKACG PRKACB TGFB2 BRCA1 GABBR1 IRF3 PIK3R1 PLCE1 SHH MTSS1 CPSF3 PA2G4 RASGRP4 AFDN HEXB DOCK1 SCN4B MMP17 ITM2B PFKL UGT2B7 EDN1 P4HB FOXC1 VEGFC MAPK14 RINT1 LATS1 CHRNA7 CX3CL1 CAP2 KCNA1 PCBP1 TNNI3 NDUFA1 CD2AP MAP3K5 KCNE1 IL20RA S100P SAA1 EPHB6 GNRH1 WAS CENPE MC3R MMP8 PLK1 PKD2 KCNQ3 CUL4A NGEF CLOCK PHKA2 PAM GALE KATNB1 VCAM1 EIF2B5 ROBO2 CLCN1 ARF6 CRADD TERF1 ELF3 CHRNA5 WBP2NL GALNT3 PSMA1 OCRL PRKN TAF6L FGD1 PSMD9 SMAD9 TBXAS1 CEBPB NGFR CHRNA10 CHUK CCL11 MYO6 PTGIR UBE2D2 GNG4 TLR9 MTRR HIP1R SRC BLNK RPS6KA6 COMP NRAS FOXO4 SERINC2 NPR3 PDCD7 EREG NCOA6 KCNE2 CXXC1 EEF2K SMAD7 GTF3C3 SSR1 UGCG CALCA RPA2 POLR2H IMPG2 KCNJ11 CCR2 KPNA3 TIMM10 BMAL1 FGF23 IGFBP4 MST1R H4C16 CBX4 CD70 DEGS1 SEC24B FOXD1 CXCL16 MAP4K2 ERAP2 RHO RHOC MAPK9 UBE2C CHI3L2 COX8A PLA2G12A TSC1 PLD2 KIF20B SLC6A19 GCSH PLA2G3 TPP1 KLRC2 FGF13 GPD1 CNR1 BMP6 KCNB2 FBXO2 FOXN3 TNF DPAGT1 POLE2 C1QA AQP9 NPR2 NPTN SARDH OR13C5 NECAP2 MMP10 RARB CEBPA MVB12A GADD45A SLC33A1 ERCC3 F2R H3C15 ADGRG4 MAP3K11 ESPL1 TRIM3 IGF2BP2 RPS6KA2 LSM4 NFATC4 NEURL1 NFKBIL1 CLCA1 CCNK COX7A2L RPS29 HPGD PACSIN2 SPI1 MYO9B FASLG PLCZ1 TMEM9B DEFA1 DDX54 GBP1 ALAS2 CARD14 PSMD2 CRYBA1 GSTP1 TPTE KIF4B BATF3 SOD1 DHRS9 NR2F1 ADGRB1 ENPP7 RNASET2 KIN HDAC9 PIGA NMUR2 CDC42EP2 SRPX GHRL RELA RND1 SNCAIP COL5A1 STAT5A NRSN2 PLD1 GATA3 GABRA4 POLG2 CERS5 UBA52 SRSF11 CSPG5 MRPS16 SMC4 BCL3 ATR HS3ST2 SLC47A2 CHCHD3 CDKN2A NCK2 PDE2A PRPSAP1 PELI2 H3C3 RAPGEF1 SDHD PSME1 HLA-C CENPO S100A7 CPAP UPP1 NR1H4 MFN2 EDF1 TRIM27 CD274 PRKAR1A ERP44 PBRM1 MAPKAP1 GABRA2 SLC1A4 PIGF UGT2B28 GAD2 POFUT1 LAMB3 ATP1B3 CDC25C HAP1 CCL19 CCL21 RPS26 HEXIM2 CDS1 F12 DYRK1A ERN2 KCNK10 CACNG4 KCNK5 GNB1 FST HSPB1 GNG13 SELP RHOT2 RBX1 SULT1A4 DCX BMP4 CSNK1A1 SGCA TBX1 MAP2K2 CCR8 PLN CD74 AMBP BMP10 BFAR ZC3HC1 TRAF6 PRKAG1 SF1 PSMA6 ALG3 CD52 PLD4 SLC1A1 DGKA GLS2 CBY1 MNAT1 GRK5 CCL2 WWOX TNIP1 ARSK ICMT RYR1 NDUFB1 VIPR1 MED16 MAPK3 RNMT ERP29 CADM1 TRA2A CYSLTR1 PTPRM SPINK5 AGPAT5 PSMB5 ITGA2 ATXN7 CYP7B1 RBM17 MTOR TPD52 KCNJ14 IL12B MAP3K12 DERL3 SMG1 CXCL10 DERL1 CACNG2 ATP5F1B ARRB1 HSBP1 PTMS PSMA8 TAB3 POLR3A GDNF ATP2B4 CYC1 RAF1 CDIP1 FLNB CYP19A1 F2RL2 RPL24 KRT5 DAPK3 NT5C2 IL9R TGFB1 ERGIC1 ACKR3 SCN2B SCN10A S1PR4 PSMD13 SMG7 VCAN PIK3CA PPIH ASF1A BID DSPP CHD4 MED12 THY1 MAPK8

Column: 41598_2018_25357_MOESM4_ESM.xlsx-Pathway_database-Unnamed_72
Caption: we queried the induced DE genes in the MSigDB database32. Nine of the top 1**5**  Supplementary table 5
Genes (515): MAPKAPK2 INTS11 XPA NCF4 CADM1 GTF3C4 WAS SGCB RPN1 DNAJB11 TSC2 NDUFA10 EIF1 FGF2 KRT14 EFNA5 SRSF11 UGT2B4 SLC6A20 GHSR ECPAS SMPD2 MMP9 EHF HTR7 PIGG TPD52L1 RHEB MCM6 GATAD2A ASTL CDC42EP5 CAPG PLA2G4B TERF2 ERN1 GNB2 MT-CYB PRKAR1B KCNA10 PSMD8 FBXO5 ID1 PAK4 DEFA6 ACKR1 NR1I2 TNFRSF10B SDHA C1QB COX7B SOS1 AGO1 CRHR1 HRH1 CEL BABAM2 PRPSAP2 NDUFB10 PREX1 PCBP4 CLCA2 BIK CDK5RAP1 OR1Q1 LSM5 MAP3K12 SHROOM2 PAX6 RNF11 PSME2 RPL3 ESS2 F2RL3 CISD1 PSME1 BMP6 GCG MC4R VIPR2 MMP2 HDAC9 OR13C8 ADRB2 OSTF1 KCNJ15 BCL6 KCNJ12 MED21 CHRNA7 CCK GALK1 PSMA2 GPD1L STK11 CCNK POMGNT1 CENPK MAPT TGFBR1 ZBTB14 PIK3R2 UBE2D1 STEAP2 MAPK1 DMC1 RPS27 GLP1R PPP1CA PAH OXSM SMC1A GHRL BIRC3 RPA3 CRTAM PSMD3 EDF1 FOXP3 VEGFA SPARC RAC3 CDH13 IRAK3 TIMM13 UBE2C CCL20 DEFB1 CKLF CXCL14 FAH NR5A1 NCBP1 MYOZ1 PURA LATS2 TP53 INPP4B MND1 SLC1A2 TNK2 AR SLC7A6 MRPS18A SPP1 ERCC8 FSCN1 MVB12B ENTPD1 CLCN2 PPARD PELI3 HAUS7 PDPK1 DDB1 RHOA LSM1 BMP2 TEX12 CORIN ERCC4 SLC9A6 IL11 SAA1 TPPP SHC1 NRAS GLUD1 CCDC88A BRCA1 PPP2CA IL20RB RTN1 CENPU CD4 TRA2B CLCF1 CHMP1A HNRNPA0 MYNN MED13 IGF1R PRKACA NOTCH2 KCNE5 NLGN1 PDE3A DNAI1 DUOX2 SUN2 GJA1 GRM2 NAA15 REPS2 NUP210 PTPRN SOS2 FGF14 SH2D2A IQCB1 KCNIP2 RBM22 POLR3B MYO1E GABBR2 INS SIAH2 GNG5 FOXD2 HS3ST3A1 NDUFC2 HCRT DHX8 CDC16 PFKM SGCA M6PR IRF3 TESMIN SMURF1 MDM2 FGF3 KAT6B NOD1 NT5C3A CUL5 PIK3R1 H3C14 MYL5 NOD2 FCMR RIPK1 KCNG2 DHCR7 ERBB2 MAP3K13 DDX56 DGKA CD36 ART1 NDUFA13 STAT5B MYH10 KAT2B SGCD SSR2 ASH1L CHM EXT1 RPL28 TNF PIGB PHKB RPL36A DPM1 GABRA5 ERGIC2 NUP107 PRKCA CD160 SIGIRR WASF1 HLA-DRB5 PIK3CB S1PR2 POLR2C USP7 BAX CD2 KCNK6 PSMB9 SEH1L ATP5F1C STAB2 PAWR MMP11 GABRA3 CREBBP AQP6 F2RL1 GGA2 MAP4K3 MLST8 ATP4A IFI35 MAML2 ITGAX KIF5A COL4A2 PLD6 CENPP IL17A MMP17 FGF13 GFI1B SEC61A2 ECH1 NKD1 COL5A2 CEBPB TIMM9 OBSCN NUP214 CCL22 DCX GGT5 CYP39A1 DYRK2 SFN PSMA7 CD28 CD74 SOCS2 FGD2 OASL CCR9 CDC37 POLG DCK CRYBA4 PPP1R10 BEX3 CACNG4 MYO6 RB1 TLR3 CBL TENT4A SLC5A1 THY1 OCRL CEBPG KRT6B MAP2K1 PLPP1 ERCC3 CYP2A6 PKD1 RPS9 IFNA17 CHRM5 SCN5A SRPK1 MAP3K6 NAA16 S100A12 CALR E2F6 RAB9A ELL3 MIPEP ITGA1 DDIT3 UBE2D3 STRADA E2F2 PYGL TLK1 RCHY1 CXCL11 PSMB6 RPS27A SCN11A RPS29 CALCB PRKACG PRM1 STS SNAPC4 MSH2 PHF5A MMS19 AMOTL1 FURIN CLCN3 TNNT2 ARHGEF2 CNR2 DCSTAMP HK1 GNB1 PALM PIK3CA HLA-F ARPC1B ZNRD2 CENPF RHOH F2 LAMTOR5 PCSK7 CSNK1D TRAPPC4 KCNK13 HSPA8 TJP1 RPS6KA3 CNBP GPNMB TICAM2 KCNC1 SLC1A5 SEC24C GGT1 ITGA10 EIF2B4 TRAF6 ANXA4 TRIM25 UQCR11 PLA2G10 PSEN1 CCL2 HSPA2 WTAP FBXO22 KLRC3 DARS1 GCK GBP2 CHRNA6 BMF IL10 NR4A1 FOXO4 CX3CR1 RP1 MYO1A SPINK5 PRKAR1A TRAK1 GLA SIAH1 PSMB1 POLR2I CACNG5 PLA2G12B FBLN2 DPYSL2 H3C4 BAIAP2 PSMD14 PLEK WNT1 PVR DGKD PAG1 MRPL32 ALK BNIP3 UPP2 GADD45B ALDH3A1 SF3A1 FXN GNG2 GNA11 TPM4 MPDZ CD79A YWHAH PXMP2 ASAH1 SLC11A1 TIAM2 SCN3B ADGRF3 SERINC5 LAMC2 MAPK3 ATP5F1A TGFB1 COX8C HSD17B3 EPM2A PTPN6 SYVN1 IL3 PLD2 LAMC1 SDHD CLDN12 HDAC1 GCLM ATXN10 FYB1 KCNQ4 AURKA CDKN2B ATP2A3 CARM1 NCOR1 SRSF12 MC1R NRSN1 JAZF1 IGFBP5 PCBP2 CCNT1 KIF5B DCC EREG RPL26 TLR7 FPGS EFNA4 GALNT5 IFNGR1 CASR TNFRSF8 CD55 GPAT4 CXCL2 KLF4 RICTOR
